Paper: PMC13744942 (part 1 of 2)
Source: Rummagene, which extracts columns of genes from supplementary tables. Genes are given as human symbols even where the study used another organism, and not in the table's order.

Column: CPR-9999-e70297-s002.pdf-1-PTPRN
Genes (6): CBR3 COX7A1 GPRASP2 LGALS12 PVR RASGRP2

Column: CPR-9999-e70297-s002.pdf-3-down_1_145
Genes (10): LEFTY2 NR5A2 PIWIL3 PRDM1 SALL1 SOCS3 SOX2 TFAP2A TFAP2C WNT5A

Column: CPR-9999-e70297-s002.pdf-3-up_1_386
Genes (9): BCL2 DNMT3L DPPA3 GADD45B TFAP2E TP53INP1 TRIM23 TRIM52 ZSCAN9

Column: CPR-9999-e70297-s002.pdf-9-Unnamed_1
Genes (16): ACTA2 CDX2 CGA EGFR EGR1 ELF3 EOMES GADD45A GATA2 GATA3 HAND1 HNF4A KRT8 MMP2 TFAP2A TP63

Column: CPR-9999-e70297-s001.xlsx-Table_2-Supplementary_Table_2_FPKM_of_the_selected_genes_Related_to_fig_S1H
Genes (570): AASS ABHD4 ACLY ACO1 ACTA1 ACTB ACTC1 ACTN3 ADAMTS19 ADAMTS7 ADD2 ADGRV1 ADM AGBL5 AGO2 AIF1 AIF1L AIG1 ALCAM ALDH1B1 ALDOA ANGPTL2 ANK2 ANKLE1 ANKS6 ANOS1 ANTXR1 ANXA3 ANXA4 AP1S2 APH1B APOBEC3B APOBEC3C APOL2 ARHGAP23 ARHGAP4 ARHGEF16 ARHGEF40 ASB13 ASS1 ASTN1 ATP1A2 ATXN7L1 AUTS2 AXL B3GALT1 B3GALT5 B3GNT7 B4GALT2 B4GALT6 BAZ2B BCAM BCKDHB BEX3 BID BIN1 BLVRA BOK BST2 BTBD17 BTBD3 C14orf132 C1orf21 C1orf94 CA14 CAD CALD1 CAPN1 CAPN2 CAST CBX2 CBX5 CCDC8 CCKBR CCND2 CCNJL CD24 CD276 CD40 CD74 CDC42EP1 CDC42EP3 CDCA7 CDH2 CDH3 CDK14 CDK18 CDS2 CERS4 CHD7 CHN1 CHRDL1 CHST9 CKAP4 CLDN10 CLDN3 CLU CLYBL CMAS CMTM7 CNMD CNN2 COL1A2 COL4A2 COL4A5 COL4A6 CPXM1 CPZ CRABP1 CRIP3 CTNNA2 CTPS2 CTSK CTTNBP2 CUZD1 CXCL12 CXCL6 CXXC5 CYB5R2 CYP26A1 CYYR1 DAPK1 DBNDD1 DCLK1 DCTD DCXR DDR1 DENND1A DHCR24 DHCR7 DLGAP1 DMKN DNALI1 DNMT3B DOCK1 DOK5 DPPA4 DPYSL2 DPYSL3 DUSP6 ECI2 EDNRB EFNA5 EIF2AK2 ELAVL2 EPCAM EPHA1 ERBB2 ERVMER34-1 ETV1 ETV4 FADS1 FADS2 FAR2 FAT3 FBLIM1 FBN2 FDFT1 FDPS FEZ1 FEZF1 FGFBP3 FGFR1 FIG4 FKBP10 FKBP5 FLOT1 FLOT2 FLT1 FOXH1 FOXO1 FRAS1 FREM2 FRMD4A FRZB FSTL1 FUCA2 FUT9 FXYD6 FZD5 FZD7 GABRA5 GAL3ST3 GALNT2 GAPDH GATM GCNT2 GDAP1 GDPD2 GJC1 GLB1L3 GNG4 GPC3 GPC4 GPI GPM6B GPR143 GPR176 GPRC5B GPX7 GPX8 GRB7 GRHL2 GYG2 HAGHL HAPLN3 HEBP1 HEPH HEY2 HIF3A HIVEP1 HK1 HLA-DOA HLA-DQB1 HMGA1 HMGA2 HOMEZ HPN HS3ST3B1 HSD11B2 HSPB8 HSPG2 HTR7 HTRA1 ICA1 ID1 ID3 IDH2 IDO1 IFITM2 IFITM3 IGDCC4 IGFBP4 IGSF1 IKBKE IRF2 IVNS1ABP JADE2 JAKMIP1 JAKMIP2 JMJD1C JPH4 KCNT2 KCTD14 KDR KHDRBS2 KIAA1549 KIF1A KLHDC7A KLHL23 KLHL4 KLKB1 KRT18 KRT19 LANCL1 LARGE2 LCK LCTL LDB2 LDHB LDLR LGALS3BP LHFPL2 LHPP LIMD2 LIN7A LITAF LMO3 LOXL3 LPL LPP LRAT LRP11 LRRC8B LRRN1 LTAP1 MAP7 MATK MCM3 MCM5 MEGF10 MEX3A MFGE8 MGRN1 MGST1 MMP16 MOB3B MOCOS MORN4 MOV10 MSH6 MSI1 MUC3A MVK MYBL2 MYD88 MYL9 MYO10 N4BP3 NABP2 NAGA NAPRT NAV1 NAV2 NBEA NCAPD2 NDUFB4 NELL2 NIPSNAP1 NKAIN1 NLGN3 NLGN4X NLN NME3 NME4 NPFFR2 NPR1 NR2F6 NR6A1 NREP NRM NRP2 NTM NUP210 OAZ2 OBSL1 OCIAD2 OGDHL OLFML3 OSBPL1A OTX2 P3H2 P3H4 P4HA1 PAK3 PAM PAPSS2 PARP1 PCDH1 PCDH11X PCDH18 PCDHA12 PCDHB2 PCED1A PCK2 PCLAF PCSK9 PDE9A PDK1 PDPN PEAK1 PFKL PGM1 PHC1 PHLDA1 PHTF1 PIEZO2 PIM2 PIPOX PIR PKD2 PKIA PLA2G3 PLAC9 PLAU PLCD1 PLCG1 PLCH1 PLEKHF1 PLEKHG2 PLEKHG3 PLEKHG4B PLEKHO1 PLP1 PLPP5 PLXNB1 PMEL PODXL PODXL2 POLR3G PPP2R2B PRCP PRDM14 PRDX2 PREX2 PRICKLE1 PRKAA2 PRKACB PRKCQ PRR36 PRRT2 PRSS8 PSMB8 PTGIS PTMA PTN PTPRD PTPRG PTPRZ1 RAB17 RAB25 RAB34 RAB3C RABGAP1L RAI14 RARRES2 RASL11B RASSF7 RB1 REC8 REEP2 RGS3 RGS5 RHOD RHOH ROR1 RPL3 RPS6KA2 RRAGD S100A4 SACK1F SALL1 SALL2 SC5D SCD SCG3 SCG5 SCNN1A SCRN2 SDC1 SDC2 SEC22C SEL1L3 SEMA3A SEMA4A SEMA5A SEMA6A SERPING1 SERPINH1 SFRP1 SFRP2 SHANK2 SHC1 SHISA4 SHMT2 SLC19A2 SLC1A1 SLC22A17 SLC25A1 SLC25A24 SLC29A1 SLC2A1 SLC33A2 SLC38A1 SLC38A2 SLC39A14 SLC52A3 SLC6A15 SLC6A6 SLC7A3 SLC7A8 SLFN13 SMARCA1 SMIM3 SMPDL3B SMS SNRPN SOCS2 SORBS2 SORL1 SOX11 SPARC SPATS2 SPATS2L SPIN2A SPRY4 SPTBN2 SQLE SSH3 ST3GAL3 ST6GAL2 ST6GALNAC3 ST6GALNAC4 STC1 STEAP2 STK26 STON1 SUCLG2 SYNE4 SYT6 TAGLN TAP1 TAPBP TBL2 TCAF1 TCF7L1 TCN2 TENM3 TERF1 TGFBI THBS1 THBS2 THY1 TICRR TLCD1 TLE2 TM4SF18 TM7SF2 TMC6 TMEM106B TMEM123 TMEM178A TMEM216 TMEM256 TMEM47 TMSB15A TMT1A TNFAIP2 TNFRSF10A TNFRSF1A TNFRSF21 TNIK TOM1L1 TP53I11 TPM1 TPM4 TRAF5 TRERF1 TRIB2 TRIM14 TRIM24 TRIM25 TRPC4 TSPAN12 TSPAN2 TUB TUBA4A TUBB TUNAR TWSG1 UBE2J1 UBE2L6 UGP2 UHRF1 UNC5D USP3 USP44 USP9X UTRN VAT1L VCAN VCL VIM VRTN VSNL1 VWDE WFIKKN1 WWC2 WWC3 ZC3H6 ZDHHC22 ZFHX2 ZHX2 ZIC2 ZIC5 ZMAT4 ZNF219 ZNF423 ZNF672 ZSCAN10

Column: CPR-9999-e70297-s001.xlsx-Table_3-Supplementary_Table_3_DEG_in_4CL_WT_vs_4CL_BCL2_OE_Related_to_fig_S1L
Genes (310): A2M ABCB1 ACADSB ACSM1 ACTN3 ADAM28 ADAM29 ADAMTS9 ADCY10 ADHFE1 AFP ALDH1A1 ALPG ALPK3 ANKRD33 ANKRD36 ANKRD36B ANKRD37 AOC1 AP1G2 AP1S3 APLN APOB ARHGAP27 ATP12A ATP2B3 ATP8B3 BARX1 BCL2 BEX1 BHLHE40 BHLHE41 BHMT BMP2 C19orf85 C1QL4 C1QTNF1 C8orf58 CACNA1F CALB1 CAMK2N1 CAPN13 CCDC177 CCN3 CCNG2 CD226 CD3G CD53 CDC50B CDKN1C CDS1 CER1 CFAP44 CFAP96 CFTR CHRNA6 CMKLR1 CNTNAP5 COL13A1 COL2A1 COL4A3 COX6B2 COXFA4L2 CPM CRB2 CRYBG1 CTSF CXXC4 CYP4X1 CYP7B1 CYTL1 DBX1 DDIT4 DGKI DGKK DMBX1 DNAJA4 DOCK8 DRD2 DUOX2 DYRK1B EBF2 EFCAB6 EFNB1 EGFL6 EGLN1 EGR1 EIF5A EPAS1 EPHA3 ERICH5 ERVH48-1 ERVW-1 ESR2 ETV1 ETV4 ETV5 FAM162A FCRL5 FEZF2 FGFBP3 FIGNL2 FOXB2 FOXP4 FRG1 FRRS1L GABRA1 GARNL3 GATA2 GBE1 GFRA3 GLB1L3 GLRA3 GPAT3 GPNMB GPR162 GPR176 GPR4 GPRC5A GRHL2 GRIK3 H4C9 HAPLN1 HCRT HILPDA HLA-DQA1 HMGCLL1 HRK HSD11B1L HYPK ICAM3 IGFBP3 IGFBP5 IKZF3 IL13RA1 IL15 ILDR2 INMT INSIG2 INSM1 ITLN2 JAK3 KCNAB1 KCNK9 KCNMA1 KCTD16 KDM6B KDR KIAA0319 L3MBTL4 LAD1 LAYN LPIN3 LPL LRRC61 LRRC75B LRRIQ3 LRRN4 LYVE1 MAP7D2 MEGF6 MICAL2 MID1 MITF MMRN1 MNMIP1 MRM1 MSRB3 MUC16 MX2 MYH7B MZF1 NAT2 NCMAP NKX1-2 NLRP4 NOL3 NPTX1 NR2F1 NR2F2 NR3C2 NR5A1 NRN1 NUDT13 NUDT18 NUTM2F ODAD1 OLIG3 OVOL1 P2RX4 P4HA1 P4HA2 PAH PARM1 PAX3 PCDHB16 PCDHGC4 PCSK4 PDE4C PDGFRB PDLIM2 PFKFB4 PHF1 PID1 PIK3IP1 PKHD1 PLK2 POFUT4 POU3F4 PPARGC1A PPFIA4 PPP1R17 PPP1R3B PPP1R3C PPP1R3G PPP4R4 PRKD1 PRMT8 PRR7 PRRT2 PRSS53 PRUNE2 PYROXD2 PYY QNG1 RAI2 RASGRF2 RBM47 ROBO2 RORA RPS18 RUBCNL SAXO5 SCNN1B SDK2 SEMA3D SFRP1 SGK1 SHISA9 SLC12A1 SLC16A3 SLC1A2 SLC26A7 SLC27A2 SLC2A1 SLC30A2 SLC34A2 SLC7A5 SLCO4C1 SNRPG SOX1 SP8 SPAG4 SPIB SPON2 SPRY4 ST14 STC1 STRA6 STS SULF1 SUSD4 SYBU SYDE1 SYT16 SYT2 SYTL5 TC2N TDRD1 TEX13B TFAP2A THBS2 THSD7B TIMP4 TINF2 TLCD4-RWDD3 TMEM125 TMEM130 TMPRSS11E TMT1B TMTC2 TNFAIP6 TNIP1 TNRC18 TPH2 TRIM58 TRPC5 TRPM3 TRPM4 TRPM6 TXNIP UPK1A VAV1 VIM VIPR2 VWA2 VWA5B2 WDR86 WFIKKN1 WSB1 YBX2 YPEL1 YY2 ZEB1 ZEB2 ZNF25 ZNF440 ZNF493 ZNF677 ZNF680

Column: CPR-9999-e70297-s001.xlsx-Table_3-Unnamed_6
Genes (319): A2M ABCB1 ACADSB ACSM1 ACTN3 ADAM28 ADAM29 ADAMTS9 ADCY10 ADHFE1 AFP ALDH1A1 ALPG ALPK3 ANKRD33 ANKRD36 ANKRD36B ANKRD37 AOC1 AP1G2 AP1S3 APLN APOB ARHGAP27 ATP12A ATP2B3 ATP8B3 BARX1 BCL2 BEX1 BHLHE40 BHLHE41 BHMT BMP2 C19orf85 C1QL4 C1QTNF1 C8orf58 CACNA1F CALB1 CAMK2N1 CAPN13 CCDC177 CCN3 CCNG2 CD226 CD3G CD53 CDC50B CDKN1C CDS1 CER1 CFAP44 CFAP96 CFTR CHRNA6 CMKLR1 CNTNAP5 COL13A1 COL2A1 COL4A3 COX6B2 COXFA4L2 CPM CRB2 CRYBG1 CTSF CXXC4 CYP4X1 CYP7B1 CYTL1 DBX1 DDIT4 DGKI DGKK DMBX1 DNAJA4 DOCK8 DRD2 DUOX2 DYRK1B EBF2 EFCAB6 EFNB1 EGFL6 EGLN1 EGR1 EIF5A EPAS1 EPHA3 ERICH5 ERVH48-1 ERVW-1 ESR2 ETV1 ETV4 ETV5 FAM162A FCRL5 FEZF2 FGFBP3 FIGNL2 FOXB2 FOXP4 FRG1 FRRS1L GABRA1 GARNL3 GATA2 GBE1 GFRA3 GLB1L3 GLRA3 GPAT3 GPNMB GPR162 GPR176 GPR4 GPRC5A GRHL2 GRIK3 H4C9 HAPLN1 HCRT HILPDA HLA-DQA1 HMGCLL1 HRK HSD11B1L HYPK ICAM3 IGFBP3 IGFBP5 IKZF3 IL13RA1 IL15 ILDR2 INMT INSIG2 INSM1 ITLN2 JAK3 KCNAB1 KCNK9 KCNMA1 KCTD16 KDM6B KDR KIAA0319 L3MBTL4 LAD1 LAYN LPIN3 LPL LRRC61 LRRC75B LRRIQ3 LRRN4 LYVE1 MAP7D2 MEGF6 MICAL2 MID1 MITF MMRN1 MNMIP1 MRM1 MSRB3 MT-ATP6 MT-CO1 MT-ND1 MT-ND2 MT-ND4 MT-ND4L MT-ND5 MT-ND6 MUC16 MX2 MYH7B MZF1 NAT2 NCMAP NKX1-2 NLRP4 NOL3 NPTX1 NR2F1 NR2F2 NR3C2 NR5A1 NRN1 NUDT13 NUDT18 NUTM2F ODAD1 OLIG3 OVOL1 P2RX4 P4HA1 P4HA2 PAH PARM1 PAX3 PCDHB16 PCDHGC4 PCSK4 PDE4C PDGFRB PDLIM2 PFKFB4 PHF1 PID1 PIK3IP1 PKHD1 PLK2 POFUT4 POU3F4 PPARGC1A PPFIA4 PPP1R17 PPP1R3B PPP1R3C PPP1R3G PPP4R4 PRKD1 PRMT8 PRR7 PRRT2 PRSS53 PRUNE2 PYROXD2 PYY QNG1 RAI2 RASGRF2 RBM47 ROBO2 RORA RPS18 RUBCNL SAXO5 SCNN1B SDK2 SEMA3D SFRP1 SGK1 SHISA9 SLC12A1 SLC16A3 SLC1A2 SLC26A7 SLC27A2 SLC2A1 SLC30A2 SLC34A2 SLC7A5 SLCO4C1 SNRPG SOX1 SP8 SPAG4 SPIB SPON2 SPRY4 ST14 STC1 STRA6 STS SULF1 SUSD4 SYBU SYDE1 SYT16 SYT2 SYTL5 TC2N TDRD1 TEX13B TFAP2A THBS2 THSD7B TIMP4 TINF2 TLCD4-RWDD3 TMEM125 TMEM130 TMPRSS11E TMT1B TMTC2 TNFAIP6 TNIP1 TNRC18 TPH2 TRIM58 TRPC5 TRPM3 TRPM4 TRPM6 TXNIP UPK1A VAV1 VIM VIPR2 VWA2 VWA5B2 WDR86 WFIKKN1 WSB1 YBX2 YPEL1 YY2 ZEB1 ZEB2 ZNF197 ZNF25 ZNF440 ZNF493 ZNF677 ZNF680

Column: CPR-9999-e70297-s001.xlsx-Table_5-Supplementary_Table_5_FPKM_of_the_selected_genes_Related_to_fig_S1M
Genes (119): ACOX1 ADAMTSL2 ANHX ARMCX5-GPRASP2 BAK1 BCAS3 BICD1 C7orf57 CAPG CBFA2T2 CBR3 CD81 CEND1 CLEC4G COX7A1 COXFA4L2 CRMP1 DLK1 DOCK2 DOCK6 DOK7 DPF1 F12 FERMT1 FGF4 FGF8 FLNC FOXB1 FRMPD4 GABRD GAD2 GDF3 GPRASP2 GPRASP3 GPX2 GRIA1 GSTP1 HENMT1 HHIP HHLA1 HOXB1 HOXB2 HOXB3 HPGD HTR1D IGF2 IL32 INA INPP5J KDM3A KLF6 KLF7 KLK13 KREMEN2 LAMB3 LDHA LDHD LEFTY1 LGALS12 LRFN5 LRRC61 MAPK13 MDGA2 MT1F MYH7B NCEH1 NLRP7 NRROS NSMAF ONECUT3 PDHA1 PDLIM1 PGK1 PIK3AP1 PKD1L1 PKM PLBD1 PLPP1 PPP1R16B PRR19 PTPRN PVR QPCT RASGRP2 RASGRP4 RPRM S100A10 SAMHD1 SENP2 SERINC5 SERPINB9 SHISA5 SLC16A3 SLC16A9 SLC39A4 SLC8B1 SMIM10L2A SPP1 SPSB2 SYK TCF7 TJP3 TMED9 TMEM154 TPI1 TPM3 TRIM26 TRIM38 TRPV2 TTYH1 TUBB2B USP28 VAV1 VENTX VSIG10 ZDHHC23 ZNF44 ZNF649 ZSWIM3

Column: CPR-9999-e70297-s001.xlsx-Table_6-Supplementary_Table_6_DEG_in_e4cl_day6_WT_vs_e4cl_day6_BCL2_OE_Related_to_fig_S2D
Genes (1443): A2M AADACL3 AARSD1 ABCA2 ABCB1 ABCC2 ABCD3 ABHD6 ABI3 ABO ACADM ACBD3 ACBD4 ACKR4 ACKR5 ACOX1 ACP5 ACSBG1 ACSS2 ACTC1 ACTRT3 ACY3 ADAM12 ADAM19 ADAM28 ADAMTS17 ADAMTS9 ADGRA2 ADGRG3 ADGRL2 ADORA1 AGBL1 AGL AGMAT AIRE AK4 AKAIN1 AKAP14 AKAP17A AKAP3 AKR1C3 ALCAM ALDH1A2 ALG6 ALLC ALOX12 ALPG ALPK2 AMER3 AMH AMIGO2 AMOTL1 ANG ANGPTL8 ANK2 ANKAR ANKEF1 ANKHD1 ANKMY1 ANKRD28 ANKRD31 ANKRD33 ANKRD33B ANKRD36C ANKRD37 ANKRD55 ANKRD61 ANKRD63 ANKRD65 ANO2 ANOS1 ANTXR1 AOC1 AP1S1 AP1S2 AP4S1 APCDD1 APCDD1L APLNR APOBEC3F APOBEC3H APOC1 APOL6 AR ARF4 ARHGAP10 ARHGAP18 ARHGAP22 ARHGAP28 ARHGAP31 ARHGAP39 ARID5B ARL13A ARMCX1 ARMCX3 ARNT2 ARRDC2 ARX ASB12 ASNS ASPM ASPNAT ASTN1 ATF3 ATF5 ATF7 ATG10 ATG9B ATL1 ATP1A4 ATP6AP1 ATP8B3 ATP9A ATR ATRIP AURKC B3GALT1 B3GALT9 B4GALT6 BBC3 BCHE BCKDHA BCL2 BEX2 BEX4 BEX5 BGN BHLHE40 BICC1 BICD1 BIN2 BKGD BLTP3A BMERB1 BMPER BOD1L1 BPHL BRCA2 BRD3OS BRI3 BRINP1 BSND BTBD9 BTG2 BTLA BTRC C11orf86 C14orf132 C15orf61 C18orf32 C19orf81 C1QTNF1 C1QTNF2 C1orf167 C1orf226 C21orf58 C3orf62 C6orf132 C9orf85 CA12 CA9 CABP7 CACHD1 CACNA1F CACNG8 CALCR CALHM5 CALML5 CAMK2N1 CAPN3 CAPN9 CARMIL1 CARNMT1 CASP10 CAT CATSPER1 CCBE1 CCDC110 CCDC142 CCDC149 CCDC180 CCDC191 CCDC200 CCDC22 CCDC28B CCDC9 CCKBR CCL28 CCM2L CCND2 CCNG2 CCNL1 CCNT1 CCR3 CCR4 CCT6B CD163 CD164L2 CD200R1 CD3E CD52 CD59 CD69 CD70 CD72 CD83 CDC42 CDH2 CDH7 CDH9 CDHR1 CDHR3 CDK14 CDK19 CDK20 CDKL2 CDKN1C CDKN2B CDKN2D CDKN3 CEBPD CENPB CEP19 CEP41 CER1 CERK CES1 CETN2 CFAP100 CFAP44 CGAS CGB7 CHAC2 CHAF1A CHGA CHMP6 CHP2 CHRNE CHST13 CHST15 CHST3 CHST7 CIART CILP2 CIMIP5 CIRSR CKM CLCN1 CLDN16 CLDN3 CLDN4 CLEC2L CLK3 CLYBL CMKLR1 CNTD1 CNTNAP3C CNTNAP5 COL13A1 COL18A1 COL20A1 COL25A1 COL3A1 COL5A1 COL6A3 COL8A2 COLEC12 COLGALT2 COLQ COQ10B COX14 CPNE5 CREB3L3 CREBRF CRIP1 CRYBA4 CSAG1 CSAG3 CSE1L CSPG5 CSRP1 CST1 CT83 CTAG2 CTF1 CTIF CTNNA3 CTSF CUBN CUL4B CUL7 CUX2 CX3CL1 CXCL3 CXorf38 CYB5D2 CYFIP1 CYGB CYP26A1 CYP27A1 CYP27B1 CYP2E1 CYP2U1 CYP4F2 CYP51A1 CYP7B1 CYSRT1 CYYR1 DAAM2 DAB1 DACT3 DARS2 DBP DCAF10 DCAF12L1 DCAF12L2 DCBLD2 DCST1 DCUN1D3 DDIT3 DDX47 DDX53 DDX60 DEF6 DENND4A DEPDC5 DEXI DGCR2 DGKI DHCR7 DHDH DHFR2 DHRS1 DIRAS2 DISC1 DKK3 DLX2 DNAAF10 DNAAF8 DNAH14 DNAH6 DNAH7 DNAJA4 DNAJB12 DNAJB2 DNAJB7 DNAJB9 DNAJC11 DNAJC6 DNASE1L1 DNMT3L DOK3 DOK6 DPEP3 DPF1 DPM3 DPP6 DPPA3 DPYSL5 DQX1 DRAXIN DRC9 DSCAM DUSP10 DUSP11 DUSP9 DZIP3 EBF1 EBF2 EBF3 EBP ECE1 EDARADD EDEM3 EEF1AKMT3 EEF2KMT EGFR EGLN3 EHD3 EIF1 ELAC1 ELAVL2 ELMOD1 ELOVL2 EMP3 ENC1 ENO2 ENOX1 EOLA2 EPDR1 EPHA2 EPHA3 EPHB1 EPN3 ERBB4 ERC1 ERCC5 ERMAP ESR2 ETV1 ETV5 ETV6 EXO5 EXOC3L1 FABP3 FAM111B FAM149A FAM151B FAM162B FAM167A FAM184A FAM209B FAM219B FAM78B FAM81A FAM89A FAM8A1 FAM9C FANCB FAT3 FBRSL1 FBXL2 FBXL7 FBXO10 FBXO15 FBXW4 FBXW8 FCRL5 FDFT1 FGF1 FGF14 FGFBP3 FHIP2A FHOD3 FJX1 FKBP7 FLG FLRT2 FLT1 FLT3 FMN2 FNDC4 FOXD3 FOXN4 FOXP2 FOXP3 FRAT1 FRK FRMD5 FRMPD4 FSBP FSIP2 FTCD FUT1 FXYD4 FYN FZD10 FZD8 GABRP GADD45B GAL GALNT10 GALNT11 GALNT18 GATD3 GBX2 GCH1 GCK GCNA GDF15 GDF6 GDI1 GDPGP1 GEM GEN1 GET4 GFPT2 GFRA1 GFRA4 GGPS1 GGT5 GLI1 GLI2 GLI4 GLIPR1 GLIPR1L2 GLYATL1 GNAZ GNB3 GNG2 GNLY GNRH1 GOLGA2 GOLGA6B GPATCH8 GPR3 GPRASP1 GPRASP2 GPRASP3 GPRC5C GPRIN1 GPRIN2 GPX2 GRB7 GREB1L GREM2 GREP1 GRIN2B GRK5 GRPEL2 GRPR GSAP GSTT2B GULP1 H2AJ H2BC21 H3C6 HAND1 HAPLN1 HAS1 HAS2 HDAC6 HELQ HERC3 HERPUD1 HES2 HES3 HES4 HEY1 HFM1 HGSNAT HINT3 HIPK2 HIRA HLA-DQB1 HMGCS1 HORMAD1 HOXA13 HOXB1 HOXB2 HPS6 HRH2 HRK HS2ST1 HS3ST3A1 HS6ST1 HSD11B1L HSD17B14 HSF4 HSPA5 HSPB1 HTR2C HTR7 HYAL4 IAH1 IDO1 IDS IER5L IFI30 IFI6 IFIH1 IFIT1 IFIT2 IFIT3 IFITM1 IFT20 IFT22 IFT88 IGBP1 IGF2R IGFBP7 IGSF10 IKBIP IL21R IL23A IL2RB ILRUN IMPA2 INCA1 INHA INHBC INHBE INKA1 INKA2 INPP4B INSIG1 INSM1 INTS5 IPCEF1 IRAK2 IRF3 IRF6 IRF7 IRX5 ISG15 ISG20 ITGA1 ITGA11 ITGA9 ITGAV ITGAX ITIH5 ITPRID1 IZUMO2 IZUMO4 JMJD4 JPH1 JPH2 JSRP1 KANK4 KANTR KAZN KCNAB3 KCNB2 KCNC3 KCND1 KCNE5 KCNF1 KCNG1 KCNJ10 KCNJ11 KCNK13 KCNQ3 KCNRG KCNS1 KCTD7 KDM4D KDM6A KDM8 KHDC3L KHDC4 KIAA0040 KIAA0753 KIAA1217 KICS2 KIF24 KIRREL1 KLF15 KLF8 KLF9 KLHDC7A KLHL11 KLHL13 KLHL15 KLHL24 KLHL28 KLHL29 KLK1 KLK4 KLKB1 KNDC1 KRCC1 L1TD1 LAMA3 LAMA4 LAMP2 LANCL2 LCMT2 LDHD LEFTY2 LENG8 LGALS9 LGI2 LGR5 LIMCH1 LIME1 LIPG LIPH LIPT2 LIX1 LMO1 LMTK1 LOC102723996 LOC102724200 LOC124903317 LOXL1 LPIN1 LPL LRCOL1 LRG1 LRGUK LRR1 LRRC4C LRRC55 LRRN1 LRRN2 LTBP3 LUZP4 LYNX1-SLURP2 LYPD6 LYPD6B LYSMD2 LZTS1 M1AP MAB21L4 MACROH2A1 MADCAM1 MAFB MAGEA4 MAGEA8 MAGEB6 MAGED1 MAGEH1 MAGI1 MAGI2 MAML3 MAN1C1 MAP10 MAP2 MAP3K13 MAP3K19 MAP3K8 MARCHF5 MAU2 MBNL3 MBOAT7 MCTS1 MECP2 MED10 MEGF8 MEIS1 MEIS2 METAP1D METTL1 METTL23 MGAT5 MID2 MIDEAS MINAR1 MISO1 MKKS MKRN2 MLLT1 MLLT11 MLLT3 MLXIP MOB3A MOB3C MOBP MORC4 MOSPD1 MOV10L1 MPZ MPZL3 MRM1 MROH8 MSANTD2 MSGN1 MSMO1 MSRB3 MT1E MT1G MT1H MT2A MTCL1 MTCL2 MTG1 MTMR4 MUC12 MVD MVK MX1 MXD1 MYH15 MYH3 MYL4 MYLK MYMX MYO3B MYOCD N4BP2L1 NAV1 NBPF15 NCAM2 NCAN NCCRP1 NCF1 NCLN NCOA5 NDOR1 NDRG1 NDUFS1 NDUFV2 NECTIN1 NEK7 NEK8 NEXMIF NFIA NFIB NIPA1 NIPAL1 NIPAL2 NIPSNAP3B NKAP NKD1 NKX6-3 NLRP4 NME5 NOMO3 NOP9 NOS3 NOTCH2 NPBWR1 NPC2 NPIPB5 NPIPB9 NPM2 NPPC NR1D1 NR1D2 NR5A2 NRCAM NRGN NRP2 NSUN2 NTAN1 NTS NTSR2 NUBP1 NUDT10 NUDT6 NUP62CL NUTM1 NUTM2D NUTM2F NYAP1 NYNRIN OAS1 OASL OLFML2B OPHN1 OPLAH OPN3 OR5AU1 OSBPL3 OSBPL5 OSGIN2 OTUD6A OXT P2RX3 P2RY6 PABIR3 PABPC5 PALM2AKAP2 PAQR8 PARD6G PBX1 PCDH1 PCDH8 PCDHA3 PCDHB16 PCDHB3 PCDHB4 PCDHB8 PCDHGA12 PCDHGA2 PCDHGA3 PCDHGA5 PCDHGB1 PCDHGB2 PCDHGB3 PCGF1 PCGF5 PCSK1N PCSK9 PDCD4 PDE3B PDE4D PDE6C PDGFRA PDGFRB PDIA2 PDP2 PDYN PDZRN3 PELI3 PER1 PFAS PFKFB1 PGBD5 PGRMC1 PHACTR2 PHLDA1 PHLDB2 PIERCE1 PIK3IP1 PINX1 PIP4P1 PIP4P2 PIP5K1C PIPOX PITX2 PIWIL3 PKD1L2 PKD2 PKIG PKP2 PLA2G2A PLA2G3 PLA2G7 PLD1 PLEKHA6 PLEKHO1 PLK5 PLPP5 PLPPR4 PLSCR4 PLXNA2 PLXNA3 PLXNA4 PMEPA1 PNCK POFUT1 POGLUT1 POLR1A POLR3B POLR3H POU3F1 POU4F1 PPARGC1A PPBP PPP1R15A PPP1R15B PPP1R17 PPP2R2B PPP2R3A PPP3CA PRAF2 PRDM1 PREX2 PRF1 PRICKLE3 PRIMPOL PRKACB PRMT6 PROB1 PROCR PRPF31 PRPH PRPH2 PRR35 PRRG3 PRRT3 PRSS21 PRSS22 PRSS23 PRSS41 PRSS53 PRTFDC1 PRTG PRXL2C PSD4 PSKH1 PSMA2 PSMD10 PSME2 PSTPIP2 PTPRZ1 PXMP4 PYGO1 QSER1 RAB22A RAB25 RAB31 RAB33B RAB36 RAB42 RAB9A RAP2C RAPGEFL1 RARB RASD1 RASD2 RASL11B RASSF10 RB1 RBBP8 RBM14 RBM15 RBM24 RBM34 RBMX2 RCAN1 RDH8 RENBP RERGL RGL1 RGPD2 RGS5 RGS9BP RHBDD2 RHBDL1 RHBDL3 RHBG RHOBTB2 RHOV RHOXF1 RHOXF2 RIBC2 RIC8B RIN2 RIOX2 RIPK1 RIPOR2 RIT2 RNASE1 RND1 RNF103 RNF103-CHMP3 RNF113A RNF19B RNF207 RNF32 ROBO2 ROR1 RPA4 RPL10 RPL39 RPRML RPS18 RPS4X RPS6KA2 RSPH3 RSRP1 RTEL1 RTKN2 RTL5 RTL6 RTN4IP1 RUNX3 RUVBL1 RWDD2B S100A14 SACK1E SACK1H SACS SALL1 SAMD13 SAMD4A SAP30L SAT1 SAT2 SAXO1 SBK3 SC5D SCG2 SCGB2A1 SCLT1 SCML1 SCN1A SCN3A SCN5A SDAD1 SEC14L4 SEMA3A SEMA3C SEMA3G SEMA5A SEPTIN3 SERPINA5 SERPINB5 SETBP1 SFXN2 SGPP2 SH2D4A SH3D19 SH3PXD2B SHC3 SHD SHISA7 SHROOM3 SHROOM4 SIGLEC10 SIRT4 SKA3 SKI SLAIN1 SLC10A3 SLC16A14 SLC16A4 SLC18A3 SLC1A1 SLC1A2 SLC1A3 SLC1A4 SLC22A15 SLC25A10 SLC25A18 SLC25A28 SLC25A34 SLC25A43 SLC25A5 SLC25A6 SLC26A7 SLC30A2 SLC35A2 SLC35C1 SLC36A2 SLC37A1 SLC38A10 SLC38A9 SLC45A1 SLC47A2 SLC5A3 SLC6A1 SLC6A8 SLC7A2 SLC7A3 SLC8A1 SLC9A8 SLCO2A1 SLCO4C1 SLFN12 SLFN5 SLITRK2 SLPI SLX4 SMIM10 SMIM29 SMN1 SMN2 SMPDL3B SMYD2 SNAI1 SNTB2 SNX1 SOCS3 SOX10 SOX2 SOX21 SP140L SPACA4 SPATA13 SPATA2L SPATA31H1 SPATS2L SPDL1 SPHK2 SPIN2B SPIN3 SPIN4 SPIRE1 SPN SPOCK3 SPON1 SPR SPRED3 SPRY2 SPRY4 SPTY2D1 SQLE SRD5A3 SRPRA SRSF3 SSTR1 SSTR2 ST3GAL2 ST6GAL2 ST6GALNAC1 ST6GALNAC3 STAB2 STAC STAG2 STARD13 STARD4 STEAP3 STK11 STK26 STK33 STOX1 STS SUGP1 SULT1C2 SULT2B1 SUN3 SUSD5 SV2C SVIL SYCP3 SYK SYN2 SYNPO SYNPO2 SYP SYT5 SYT9 SYTL2 SYTL5 TAC1 TAFA3 TAFA4 TAGLN TAMALIN TANGO6 TASOR TBC1D16 TBX10 TBXAS1 TBXT TCEAL1 TCEAL4 TCEAL5 TCEAL7 TCEAL9 TCF4 TCF7 TDRD15 TECPR2 TECTA TEKT2 TEKTIP1 TENM1 TENM2 TENM4 TERF2IP TEX11 TEX13B TEX13C TEX15 TF TFAP2A TFAP2C TFAP2E TFE3 TFPI TGFB1I1 TGM2 TGS1 THBS1 THBS2 THEM4 THPO THRB THSD7A THY1 TIGD1 TIGIT TIMM10B TIMMDC1 TIMP4 TJP2 TKTL1 TLCD3B TLE6 TLL2 TLR4 TMBIM1 TMEM101 TMEM106A TMEM132B TMEM132C TMEM132D TMEM150C TMEM170B TMEM191C TMEM214 TMEM229B TMEM232 TMEM278 TMEM31 TMEM35A TMEM82 TMPRSS3 TMSB15A TMSB15B TNC TNFRSF19 TNFRSF8 TNIK TOE1 TOGARAM2 TOR4A TP53INP1 TPD52 TPPP3 TPSG1 TRAF3IP3 TRAM2 TRDMT1 TREML1 TREML2 TRH TRIL TRIM22 TRIM23 TRIM52 TRNP1 TRPA1 TRPC4 TRPV4 TSC22D3 TSC22D4 TSPAN5 TSPYL2 TTPAL TUBA3E TVP23C TWIST1 TYSND1 UAP1L1 UBE2B UBE2Q2 UBQLN2 UBXN10 UFM1 UHRF1 ULBP1 ULBP2 UMODL1 UNC5B UNC5D UQCC5 USH2A USP13 USP44 USP50 UTP20 UTS2R VAMP1 VAMP2 VAMP8 VIPR1 VMA22 VPREB3 VPS37B VPS37D VSNL1 VWA5B2 VWDE WASF1 WDR72 WDR87 WHAMM WNK4 WNT5A WNT8A WSCD1 XG XIAP XKR7 XKR9 XRCC2 XXYLT1 YIPF2 YIPF6 YJEFN3 YPEL2 YPEL5 YY2 ZBED3 ZBTB26 ZBTB41 ZBTB43 ZBTB5 ZC3H10 ZC3H4 ZCCHC12 ZCCHC14 ZCCHC18 ZDHHC14 ZEB2 ZFAND2A ZFAND2B ZFHX2 ZFP3 ZFP30 ZFP92 ZFPL1 ZIC2 ZIC5 ZNF124 ZNF132 ZNF182 ZNF189 ZNF208 ZNF221 ZNF235 ZNF239 ZNF253 ZNF268 ZNF280C ZNF287 ZNF324 ZNF324B ZNF333 ZNF33B ZNF347 ZNF396 ZNF41 ZNF416 ZNF425 ZNF439 ZNF441 ZNF45 ZNF454 ZNF460 ZNF48 ZNF480 ZNF485 ZNF487 ZNF512 ZNF534 ZNF544 ZNF594 ZNF596 ZNF610 ZNF611 ZNF613 ZNF616 ZNF629 ZNF658 ZNF66 ZNF662 ZNF69 ZNF704 ZNF717 ZNF729 ZNF737 ZNF747 ZNF750 ZNF75A ZNF77 ZNF770 ZNF778 ZNF785 ZNF786 ZNF79 ZNF799 ZNF805 ZNF81 ZNF821 ZNF860 ZNF862 ZNF879 ZNF93 ZNF99 ZP3 ZRSR2 ZSCAN5A ZSCAN9 ZSWIM5 ZXDA ZXDB

Column: CPR-9999-e70297-s001.xlsx-Table_6-Unnamed_6
Genes (1443): A2M AADACL3 AARSD1 ABCA2 ABCB1 ABCC2 ABCD3 ABHD6 ABI3 ABO ACADM ACBD3 ACBD4 ACKR4 ACKR5 ACOX1 ACP5 ACSBG1 ACSS2 ACTC1 ACTRT3 ACY3 ADAM12 ADAM19 ADAM28 ADAMTS17 ADAMTS9 ADGRA2 ADGRG3 ADGRL2 ADORA1 AGBL1 AGL AGMAT AIRE AK4 AKAIN1 AKAP14 AKAP17A AKAP3 AKR1C3 ALCAM ALDH1A2 ALG6 ALLC ALOX12 ALPG ALPK2 AMER3 AMH AMIGO2 AMOTL1 ANG ANGPTL8 ANK2 ANKAR ANKEF1 ANKHD1 ANKMY1 ANKRD28 ANKRD31 ANKRD33 ANKRD33B ANKRD36C ANKRD37 ANKRD55 ANKRD61 ANKRD63 ANKRD65 ANO2 ANOS1 ANTXR1 AOC1 AP1S1 AP1S2 AP4S1 APCDD1 APCDD1L APLNR APOBEC3F APOBEC3H APOC1 APOL6 AR ARF4 ARHGAP10 ARHGAP18 ARHGAP22 ARHGAP28 ARHGAP31 ARHGAP39 ARID5B ARL13A ARMCX1 ARMCX3 ARNT2 ARRDC2 ARX ASB12 ASNS ASPM ASPNAT ASTN1 ATF3 ATF5 ATF7 ATG10 ATG9B ATL1 ATP1A4 ATP6AP1 ATP8B3 ATP9A ATR ATRIP AURKC B3GALT1 B3GALT9 B4GALT6 BBC3 BCHE BCKDHA BCL2 BEX2 BEX4 BEX5 BGN BHLHE40 BICC1 BICD1 BIN2 BKGD BLTP3A BMERB1 BMPER BOD1L1 BPHL BRCA2 BRD3OS BRI3 BRINP1 BSND BTBD9 BTG2 BTLA BTRC C11orf86 C14orf132 C15orf61 C18orf32 C19orf81 C1QTNF1 C1QTNF2 C1orf167 C1orf226 C21orf58 C3orf62 C6orf132 C9orf85 CA12 CA9 CABP7 CACHD1 CACNA1F CACNG8 CALCR CALHM5 CALML5 CAMK2N1 CAPN3 CAPN9 CARMIL1 CARNMT1 CASP10 CAT CATSPER1 CCBE1 CCDC110 CCDC142 CCDC149 CCDC180 CCDC191 CCDC200 CCDC22 CCDC28B CCDC9 CCKBR CCL28 CCM2L CCND2 CCNG2 CCNL1 CCNT1 CCR3 CCR4 CCT6B CD163 CD164L2 CD200R1 CD3E CD52 CD59 CD69 CD70 CD72 CD83 CDC42 CDH2 CDH7 CDH9 CDHR1 CDHR3 CDK14 CDK19 CDK20 CDKL2 CDKN1C CDKN2B CDKN2D CDKN3 CEBPD CENPB CEP19 CEP41 CER1 CERK CES1 CETN2 CFAP100 CFAP44 CGAS CGB7 CHAC2 CHAF1A CHGA CHMP6 CHP2 CHRNE CHST13 CHST15 CHST3 CHST7 CIART CILP2 CIMIP5 CKM CLCN1 CLDN16 CLDN3 CLDN4 CLEC2L CLK3 CLYBL CMKLR1 CNTD1 CNTNAP3C CNTNAP5 COL13A1 COL18A1 COL20A1 COL25A1 COL3A1 COL5A1 COL6A3 COL8A2 COLEC12 COLGALT2 COLQ COQ10B COX14 CPNE5 CREB3L3 CREBRF CRIP1 CRYBA4 CSAG1 CSAG3 CSE1L CSPG5 CSRP1 CST1 CT83 CTAG2 CTF1 CTIF CTNNA3 CTSF CUBN CUL4B CUL7 CUX2 CX3CL1 CXCL3 CXorf38 CYB5D2 CYFIP1 CYGB CYP26A1 CYP27A1 CYP27B1 CYP2E1 CYP2U1 CYP4F2 CYP51A1 CYP7B1 CYSRT1 CYYR1 DAAM2 DAB1 DACT3 DARS2 DBP DCAF10 DCAF12L1 DCAF12L2 DCBLD2 DCST1 DCUN1D3 DDIT3 DDX47 DDX53 DDX60 DEF6 DENND4A DEPDC5 DEXI DGCR2 DGKI DHCR7 DHDH DHFR2 DHRS1 DIRAS2 DISC1 DKK3 DLX2 DNAAF10 DNAAF8 DNAH14 DNAH6 DNAH7 DNAJA4 DNAJB12 DNAJB2 DNAJB7 DNAJB9 DNAJC11 DNAJC6 DNASE1L1 DNMT3L DOK3 DOK6 DPEP3 DPF1 DPM3 DPP6 DPPA3 DPYSL5 DQX1 DRAXIN DRC9 DSCAM DUSP10 DUSP11 DUSP9 DZIP3 EBF1 EBF2 EBF3 EBP ECE1 EDARADD EDEM3 EEF1AKMT3 EEF2KMT EGFR EGLN3 EHD3 EIF1 ELAC1 ELAVL2 ELMOD1 ELOVL2 EMP3 ENC1 ENO2 ENOX1 EOLA2 EPDR1 EPHA2 EPHA3 EPHB1 EPN3 ERBB4 ERC1 ERCC5 ERMAP ESR2 ETV1 ETV5 ETV6 EXO5 EXOC3L1 FABP3 FAM111B FAM149A FAM151B FAM162B FAM167A FAM184A FAM209B FAM219B FAM78B FAM81A FAM89A FAM8A1 FAM9C FANCB FAT3 FBRSL1 FBXL2 FBXL7 FBXO10 FBXO15 FBXW4 FBXW8 FCRL5 FDFT1 FGF1 FGF14 FGFBP3 FHIP2A FHOD3 FJX1 FKBP7 FLG FLRT2 FLT1 FLT3 FMN2 FNDC4 FOXD3 FOXN4 FOXP2 FOXP3 FRAT1 FRK FRMD5 FRMPD4 FSBP FSIP2 FTCD FUT1 FXYD4 FYN FZD10 FZD8 GABRP GADD45B GAL GALNT10 GALNT11 GALNT18 GATD3 GBX2 GCH1 GCK GCNA GDF15 GDF6 GDI1 GDPGP1 GEM GEN1 GET4 GFPT2 GFRA1 GFRA4 GGPS1 GGT5 GLI1 GLI2 GLI4 GLIPR1 GLIPR1L2 GLYATL1 GNAZ GNB3 GNG2 GNLY GNRH1 GOLGA2 GOLGA6B GPATCH8 GPR3 GPRASP1 GPRASP2 GPRASP3 GPRC5C GPRIN1 GPRIN2 GPX2 GRB7 GREB1L GREM2 GREP1 GRIN2B GRK5 GRPEL2 GRPR GSAP GSTT2B GULP1 H2AJ H2BC21 H3C6 HAND1 HAPLN1 HAS1 HAS2 HDAC6 HELQ HERC3 HERPUD1 HES2 HES3 HES4 HEY1 HFM1 HGSNAT HINT3 HIPK2 HIRA HLA-DQB1 HMGCS1 HORMAD1 HOXA13 HOXB1 HOXB2 HPS6 HRH2 HRK HS2ST1 HS3ST3A1 HS6ST1 HSD11B1L HSD17B14 HSF4 HSPA5 HSPB1 HTR2C HTR7 HYAL4 IAH1 IDO1 IDS IER5L IFI30 IFI6 IFIH1 IFIT1 IFIT2 IFIT3 IFITM1 IFT20 IFT22 IFT88 IGBP1 IGF2R IGFBP7 IGSF10 IKBIP IL21R IL23A IL2RB ILRUN IMPA2 INCA1 INHA INHBC INHBE INKA1 INKA2 INPP4B INSIG1 INSM1 INTS5 IPCEF1 IRAK2 IRF3 IRF6 IRF7 IRX5 ISG15 ISG20 ITGA1 ITGA11 ITGA9 ITGAV ITGAX ITIH5 ITPRID1 IZUMO2 IZUMO4 JMJD4 JPH1 JPH2 JSRP1 KANK4 KANTR KAZN KCNAB3 KCNB2 KCNC3 KCND1 KCNE5 KCNF1 KCNG1 KCNJ10 KCNJ11 KCNK13 KCNQ3 KCNRG KCNS1 KCTD7 KDM4D KDM6A KDM8 KHDC3L KHDC4 KIAA0040 KIAA0753 KIAA1217 KICS2 KIF24 KIRREL1 KLF15 KLF8 KLF9 KLHDC7A KLHL11 KLHL13 KLHL15 KLHL24 KLHL28 KLHL29 KLK1 KLK4 KLKB1 KNDC1 KRCC1 L1TD1 LAMA3 LAMA4 LAMP2 LANCL2 LCMT2 LDHD LEFTY2 LENG8 LGALS9 LGI2 LGR5 LIMCH1 LIME1 LIPG LIPH LIPT2 LIX1 LMO1 LMTK1 LOC102723996 LOC102724200 LOC124903317 LOXL1 LPIN1 LPL LRCOL1 LRG1 LRGUK LRR1 LRRC4C LRRC55 LRRN1 LRRN2 LTBP3 LUZP4 LYNX1-SLURP2 LYPD6 LYPD6B LYSMD2 LZTS1 M1AP MAB21L4 MACROH2A1 MADCAM1 MAFB MAGEA4 MAGEA8 MAGEB6 MAGED1 MAGEH1 MAGI1 MAGI2 MAML3 MAN1C1 MAP10 MAP2 MAP3K13 MAP3K19 MAP3K8 MARCHF5 MAU2 MBNL3 MBOAT7 MCTS1 MECP2 MED10 MEGF8 MEIS1 MEIS2 METAP1D METTL1 METTL23 MGAT5 MID2 MIDEAS MINAR1 MISO1 MKKS MKRN2 MLLT1 MLLT11 MLLT3 MLXIP MOB3A MOB3C MOBP MORC4 MOSPD1 MOV10L1 MPZ MPZL3 MRM1 MROH8 MRPS5 MSANTD2 MSGN1 MSMO1 MSRB3 MT1E MT1G MT1H MT2A MTCL1 MTCL2 MTG1 MTMR4 MUC12 MVD MVK MX1 MXD1 MYH15 MYH3 MYL4 MYLK MYMX MYO3B MYOCD N4BP2L1 NAV1 NBPF15 NCAM2 NCAN NCCRP1 NCF1 NCLN NCOA5 NDOR1 NDRG1 NDUFS1 NDUFV2 NECTIN1 NEK7 NEK8 NEXMIF NFIA NFIB NIPA1 NIPAL1 NIPAL2 NIPSNAP3B NKAP NKD1 NKX6-3 NLRP4 NME5 NOMO3 NOP9 NOS3 NOTCH2 NPBWR1 NPC2 NPIPB5 NPIPB9 NPM2 NPPC NR1D1 NR1D2 NR5A2 NRCAM NRGN NRP2 NSUN2 NTAN1 NTS NTSR2 NUBP1 NUDT10 NUDT6 NUP62CL NUTM1 NUTM2D NUTM2F NYAP1 NYNRIN OAS1 OASL OLFML2B OPHN1 OPLAH OPN3 OR5AU1 OSBPL3 OSBPL5 OSGIN2 OTUD6A OXT P2RX3 P2RY6 PABIR3 PABPC5 PALM2AKAP2 PAQR8 PARD6G PBX1 PCDH1 PCDH8 PCDHA3 PCDHB16 PCDHB3 PCDHB4 PCDHB8 PCDHGA12 PCDHGA2 PCDHGA3 PCDHGA5 PCDHGB1 PCDHGB2 PCDHGB3 PCGF1 PCGF5 PCSK1N PCSK9 PDCD4 PDE3B PDE4D PDE6C PDGFRA PDGFRB PDIA2 PDP2 PDYN PDZRN3 PELI3 PER1 PFAS PFKFB1 PGBD5 PGRMC1 PHACTR2 PHLDA1 PHLDB2 PIERCE1 PIK3IP1 PINX1 PIP4P1 PIP4P2 PIP5K1C PIPOX PITX2 PIWIL3 PKD1L2 PKD2 PKIG PKP2 PLA2G2A PLA2G3 PLA2G7 PLD1 PLEKHA6 PLEKHO1 PLK5 PLPP5 PLPPR4 PLSCR4 PLXNA2 PLXNA3 PLXNA4 PMEPA1 PNCK POFUT1 POGLUT1 POLR1A POLR3B POLR3H POU3F1 POU4F1 PPARGC1A PPBP PPP1R15A PPP1R15B PPP1R17 PPP2R2B PPP2R3A PPP3CA PRAF2 PRDM1 PREX2 PRF1 PRICKLE3 PRIMPOL PRKACB PRMT6 PROB1 PROCR PRPF31 PRPH PRPH2 PRR35 PRRG3 PRRT3 PRSS21 PRSS22 PRSS23 PRSS41 PRSS53 PRTFDC1 PRTG PRXL2C PSD4 PSKH1 PSMA2 PSMD10 PSME2 PSTPIP2 PTPRZ1 PXMP4 PYGO1 QSER1 RAB22A RAB25 RAB31 RAB33B RAB36 RAB42 RAB9A RAP2C RAPGEFL1 RARB RASD1 RASD2 RASL11B RASSF10 RB1 RBBP8 RBM14 RBM15 RBM24 RBM34 RBMX2 RCAN1 RDH8 RENBP RERGL RGL1 RGPD2 RGS5 RGS9BP RHBDD2 RHBDL1 RHBDL3 RHBG RHOBTB2 RHOV RHOXF1 RHOXF2 RIBC2 RIC8B RIN2 RIOX2 RIPK1 RIPOR2 RIT2 RNASE1 RND1 RNF103 RNF103-CHMP3 RNF113A RNF19B RNF207 RNF32 ROBO2 ROR1 RPA4 RPL10 RPL39 RPRML RPS18 RPS4X RPS6KA2 RSPH3 RSRP1 RTEL1 RTKN2 RTL5 RTL6 RTN4IP1 RUNX3 RUVBL1 RWDD2B S100A14 SACK1E SACK1H SACS SALL1 SAMD13 SAMD4A SAP30L SAT1 SAT2 SAXO1 SBK3 SC5D SCG2 SCGB2A1 SCLT1 SCML1 SCN1A SCN3A SCN5A SDAD1 SEC14L4 SEMA3A SEMA3C SEMA3G SEMA5A SEPTIN3 SERPINA5 SERPINB5 SETBP1 SFXN2 SGPP2 SH2D4A SH3D19 SH3PXD2B SHC3 SHD SHISA7 SHROOM3 SHROOM4 SIGLEC10 SIRT4 SKA3 SKI SLAIN1 SLC10A3 SLC16A14 SLC16A4 SLC18A3 SLC1A1 SLC1A2 SLC1A3 SLC1A4 SLC22A15 SLC25A10 SLC25A18 SLC25A28 SLC25A34 SLC25A43 SLC25A5 SLC25A6 SLC26A7 SLC30A2 SLC35A2 SLC35C1 SLC36A2 SLC37A1 SLC38A10 SLC38A9 SLC45A1 SLC47A2 SLC5A3 SLC6A1 SLC6A8 SLC7A2 SLC7A3 SLC8A1 SLC9A8 SLCO2A1 SLCO4C1 SLFN12 SLFN5 SLITRK2 SLPI SLX4 SMIM10 SMIM29 SMN1 SMN2 SMPDL3B SMYD2 SNAI1 SNTB2 SNX1 SOCS3 SOX10 SOX2 SOX21 SP140L SPACA4 SPATA13 SPATA2L SPATA31H1 SPATS2L SPDL1 SPHK2 SPIN2B SPIN3 SPIN4 SPIRE1 SPN SPOCK3 SPON1 SPR SPRED3 SPRY2 SPRY4 SPTY2D1 SQLE SRD5A3 SRPRA SRSF3 SSTR1 SSTR2 ST3GAL2 ST6GAL2 ST6GALNAC1 ST6GALNAC3 STAB2 STAC STAG2 STARD13 STARD4 STEAP3 STK11 STK26 STK33 STOX1 STS SUGP1 SULT1C2 SULT2B1 SUN3 SUSD5 SV2C SVIL SYCP3 SYK SYN2 SYNPO SYNPO2 SYP SYT5 SYT9 SYTL2 SYTL5 TAC1 TAFA3 TAFA4 TAGLN TAMALIN TANGO6 TASOR TBC1D16 TBX10 TBXAS1 TBXT TCEAL1 TCEAL4 TCEAL5 TCEAL7 TCEAL9 TCF4 TCF7 TDRD15 TECPR2 TECTA TEKT2 TEKTIP1 TENM1 TENM2 TENM4 TERF2IP TEX11 TEX13B TEX13C TEX15 TF TFAP2A TFAP2C TFAP2E TFE3 TFPI TGFB1I1 TGM2 TGS1 THBS1 THBS2 THEM4 THPO THRB THSD7A THY1 TIGD1 TIGIT TIMM10B TIMMDC1 TIMP4 TJP2 TKTL1 TLCD3B TLE6 TLL2 TLR4 TMBIM1 TMEM101 TMEM106A TMEM132B TMEM132C TMEM132D TMEM150C TMEM170B TMEM191C TMEM214 TMEM229B TMEM232 TMEM278 TMEM31 TMEM35A TMEM82 TMPRSS3 TMSB15A TMSB15B TNC TNFRSF19 TNFRSF8 TNIK TOE1 TOGARAM2 TOR4A TP53INP1 TPD52 TPPP3 TPSG1 TRAF3IP3 TRAM2 TRDMT1 TREML1 TREML2 TRH TRIL TRIM22 TRIM23 TRIM52 TRNP1 TRPA1 TRPC4 TRPV4 TSC22D3 TSC22D4 TSPAN5 TSPYL2 TTPAL TUBA3E TVP23C TWIST1 TYSND1 UAP1L1 UBE2B UBE2Q2 UBQLN2 UBXN10 UFM1 UHRF1 ULBP1 ULBP2 UMODL1 UNC5B UNC5D UQCC5 USH2A USP13 USP44 USP50 UTP20 UTS2R VAMP1 VAMP2 VAMP8 VIPR1 VMA22 VPREB3 VPS37B VPS37D VSNL1 VWA5B2 VWDE WASF1 WDR72 WDR87 WHAMM WNK4 WNT5A WNT8A WSCD1 XG XIAP XKR7 XKR9 XRCC2 XXYLT1 YIPF2 YIPF6 YJEFN3 YPEL2 YPEL5 YY2 ZBED3 ZBTB26 ZBTB41 ZBTB43 ZBTB5 ZC3H10 ZC3H4 ZCCHC12 ZCCHC14 ZCCHC18 ZDHHC14 ZEB2 ZFAND2A ZFAND2B ZFHX2 ZFP3 ZFP30 ZFP92 ZFPL1 ZIC2 ZIC5 ZNF124 ZNF132 ZNF182 ZNF189 ZNF208 ZNF221 ZNF235 ZNF239 ZNF253 ZNF268 ZNF280C ZNF287 ZNF324 ZNF324B ZNF333 ZNF33B ZNF347 ZNF396 ZNF41 ZNF416 ZNF425 ZNF439 ZNF441 ZNF45 ZNF454 ZNF460 ZNF48 ZNF480 ZNF485 ZNF487 ZNF512 ZNF534 ZNF544 ZNF594 ZNF596 ZNF610 ZNF611 ZNF613 ZNF616 ZNF629 ZNF658 ZNF66 ZNF662 ZNF69 ZNF704 ZNF717 ZNF729 ZNF737 ZNF747 ZNF750 ZNF75A ZNF77 ZNF770 ZNF778 ZNF785 ZNF786 ZNF79 ZNF799 ZNF805 ZNF81 ZNF821 ZNF860 ZNF862 ZNF879 ZNF93 ZNF99 ZP3 ZRSR2 ZSCAN5A ZSCAN9 ZSWIM5 ZXDA ZXDB
